Gene lists read by software from the paper's tables and supplementary files (Rummagene). Names were converted to human gene symbols, whatever the organism studied; row order is not kept.

Genes (38): ACACA, ACACB, ACO1, ACO2, ATP5ME, ATP5MG, ATPAF2, COX14, CS, DMAC2L, ENO1, FASN, GAPDH, GCK, GLYCTK, GPI, HK2, IDH1, IDH2, LDHA, LDHB, MDH1, MDH2, NDUFA12, NDUFA5, NDUFA6, NDUFA7, NDUFA9, OGDH, PC, PKM, SDHB, SDHC, SDHD, UQCR10, UQCR11, UQCRC1, UQCRC2
Column: v1.xml-Table_1-Pathway

Paper: PMC6214722
